Paper: PMC10806268 (part 164 of 167)
Source: Rummagene, which extracts columns of genes from supplementary tables. Genes are given as human symbols even where the study used another organism, and not in the table's order.

Column: mmc5.xlsx-h_all_v2022_1_Hs_symbols-Unnamed_1560
Genes (45): ACVR2A, ADGRV1, AKAP6, ALKBH1, BST2, CA1, CAMK2B, CAMK2D, CBL, CDK5R2, CDK5RAP3, COPB2, CWH43, DGAT2, DOC2B, DYRK2, EMILIN2, GCM1, H2BC15, IRS4, JADE1, KMT2D, LAPTM5, MTSS1, OLFM2, PIAS2, PPP6R2, SCARB1, SLC25A44, ST18, STRADA, SYK, TAS1R2, TCF21, TLR10, TM9SF4, TNFRSF10D, UBE2G2, UBE2V2, WNT3A, WNT5A, YIPF5, ZNF155, ZNF225, ZNF566

Column: mmc5.xlsx-h_all_v2022_1_Hs_symbols-Unnamed_1561
Genes (45): AAAS, ADAM17, AKAP5, ASH2L, ATG5, BTF3, CA2, CASP8, CASR, CBLB, CCNE1, CD14, CD4, CUL4A, GLIS2, H2BC14, HERPUD1, HMGA2, HMGN3, IL1R2, IST1, MLLT10, NDEL1, OGT, PPP1R14C, QRICH2, RITA1, SACK1D, SLCO5A1, SPSB4, SQSTM1, SUMO1, TARS2, TBC1D5, TCOF1, TNFRSF10C, TRAM2, UBE2H, USP6NL, WASL, WDR76, WNT7A, YBX3, ZNF157, ZNF226

Column: mmc5.xlsx-h_all_v2022_1_Hs_symbols-Unnamed_1562
Genes (44): AFAP1L2, ATP6V1F, BTK, CA3, CABP1, CALR, CAMK2B, CBX4, CD74, CHRFAM7A, CLDN1, CPNE3, CUL3, CUL7, CXCR4, DOCK8, EEA1, GRHL2, H2BC7, KBTBD7, KLHL22, MAEL, MAP3K7, MED28, MTA2, MVB12A, NETO1, NOS1AP, NUAK2, PEA15, PIGZ, SLC4A8, SLC9A7, SNX17, TARBP1, TNFRSF10B, UBE2I, UBE2L6, UCP1, VEZF1, WNT10B, WNT3A, YEATS4, ZNF227

Column: mmc5.xlsx-h_all_v2022_1_Hs_symbols-Unnamed_1563
Genes (44): ABHD17A, ACTC1, AJUBA, BARX2, CA4, CAMK2G, CASP8, CASR, CBLN1, CCNB1, CD36, DSN1, EDEM3, FCHSD1, GPR174, H2BC6, HAVCR2, HMGA2, LDHAL6B, MADCAM1, MARCHF9, MMGT1, NAV3, NCOA4, NLRC5, NOG, NOS1AP, OGT, PLEKHM1, SCARB2, SCG2, SPCS2, TAP1, TARBP2, TCL1A, TMEM63A, TNFRSF10A, TRIM41, UBE2L3, UCP2, VMP1, WNT11, ZNF112, ZNF165

Column: mmc5.xlsx-h_all_v2022_1_Hs_symbols-Unnamed_1564
Genes (44): ACTN2, ADAMTS12, AIMP1, AKAP5, B3GNT7, CA5A, CAMK2D, CANX, CASP9, CDK2AP1, COLEC11, CREB3L1, ENC1, FLAD1, GPR174, HYAL2, KIAA0753, LIMD1, LOXL3, LRP11, MFSD2A, NAV1, NUMBL, RAB29, RPH3AL, SART3, SF3B5, SLC7A5, SPRY4, STN1, TAP2, TARS1, TCAF1, TET1, TFAP2A, TOMM20, UBE2N, UFD1, USP44, VAMP3, WRN, ZIC5, ZNF174, ZNF229

Column: mmc5.xlsx-h_all_v2022_1_Hs_symbols-Unnamed_1565
Genes (43): ARPC5L, CA6, CAMK2G, CAMP, CAT, CD81, CUEDC2, EPC1, H2BC9, KIAA0319, KLRC4, LBH, NAV2, NUP58, PDLIM7, PIEZO1, PPP1R15B, RMI1, SLC4A7, SNAP29, STXBP5L, TAPBP, TBCA, TET1, TFAP2B, TMEM183A, TMTC4, TNFSF18, TRIM24, TRIP11, TUBB1, UCP1, UMOD, URI1, USP42, USP8, WASF1, WT1, YBX3, ZDHHC18, ZFHX2, ZNF175, ZP3

Column: mmc5.xlsx-h_all_v2022_1_Hs_symbols-Unnamed_1566
Genes (44): BCL7C, CA7, CALR, CBX4, CEP350, CPEB4, CRACR2A, CSRNP3, FZD4, GDF5, H2BC10, HDAC4, ITGB1BP1, KYNU, LHX4, MAP3K12, MED25, MIDN, MTMR4, NETO2, NR2F2, NRP1, OGT, PGAP3, PIK3R3, RGP1, RIPK1, RIPOR2, RNF135, SCAMP1, SLC4A8, SLIRP, TAOK2, TCF7, TOMM20, TRIM48, UBASH3B, UGP2, UNG, XBP1, ZKSCAN3, ZNF177, ZNF518B, ZNRF3

Column: mmc5.xlsx-h_all_v2022_1_Hs_symbols-Unnamed_1567
Genes (44): ABRAXAS1, ABTB1, ARHGAP11B, AXIN1, BARX2, BCL7C, BMERB1, C2CD5, CA8, CAMP, CDK1, CRACR2A, CSRP3, DPF3, DRC1, FZD6, GPR65, H2BC4, HAP1, HDAC4, LATS1, LBX2, LRIG2, MKKS, NETO1, NR1H2, PIF1, PMPCB, RASSF2, RNF26, RPL23, SYNGAP1, TCF12, TFDP1, TNFRSF14, TRIM5, TRIP10, UCK2, USP45, VPS4B, WDR83, XRCC2, ZNF180, ZXDA

Column: mmc5.xlsx-h_all_v2022_1_Hs_symbols-Unnamed_1568
Genes (43): ASCC2, ATG13, AXIN2, B4GALT6, BCL7B, BTK, CA9, CAMK2A, CGGBP1, CLTCL1, CNOT9, CYP4F2, DHX58, FOSL1, GDF5, GOSR1, GPR65, H2BC17, KALRN, MAGI2, NR4A3, PCDH11Y, PLEKHM1, PRDM2, RAB28, RASSF2, RGS8, RIOK3, SCRT2, SEMA7A, SLC25A16, SLC25A21, SOCS2, SYT8, TGFB1, THOC3, TOMM70, UPP1, USP9X, VARS1, VPS4B, YWHAZ, ZNF184

Column: mmc5.xlsx-h_all_v2022_1_Hs_symbols-Unnamed_1569
Genes (41): ACVR2B, AIFM1, AKNA, ANTXR1, B4GALT5, BHLHE40, C2CD5, CADPS2, CAPN1, CDC7, CFAP91, CFLAR, COASY, COXFA4L3, CSDE1, DAZAP2, FCRL5, GALP, GPAT3, GPR37L1, H2BC21, HAP1, MPZL1, NDEL1, PTGES, RAB3D, RAPGEF5, RGS11, SEPTIN7, SHANK3, SV2B, TGFB1I1, THOC7, TNIP2, TRIM52, UNK, USP1, USP9Y, VCP, ZFP36, ZSCAN26

Column: mmc5.xlsx-h_all_v2022_1_Hs_symbols-Unnamed_1570
Genes (44): ATP6V1G1, BRSK2, BTBD6, BTN1A1, CA11, CAPN3, CCN6, CENPT, CNOT12, DOCK7, EPX, FATE1, FCRL4, FZD1, GPR55, H3C1, JAGN1, KLHL22, KMO, MINDY4, MPPED2, OPALIN, PAX8, PBX4, PDCD5, PDHX, PLPPR4, PTTG1IP, RAB9A, RBM10, RGS9, RNF40, SACK1D, SEC22B, SEMA7A, SOCS6, STK16, SV2A, TBC1D5, TGFB2, TMEM43, TOMM70, UVRAG, ZNF189

Column: mmc5.xlsx-h_all_v2022_1_Hs_symbols-Unnamed_1571
Genes (42): ADIPOQ, AP3B1, ATP5MF, CA12, CAPNS1, CAV1, CCN5, CDT1, CIPC, CTC1, DAZAP2, DLK1, DYSF, EOMES, FGF23, FIG4, FRMD7, FZD4, FZD5, H3C4, HAVCR2, IL38, MMGT1, NEURL1, OR2H2, OTULIN, PIGM, RB1CC1, RHOT2, RTBDN, RUNX2, S1PR2, SEC24D, SLC44A4, TGFB3, TRIM52, TRPV1, USP48, VCP, VPS26A, ZKSCAN8, ZNF16

Column: mmc5.xlsx-h_all_v2022_1_Hs_symbols-Unnamed_1572
Genes (43): AARSD1, ACVR2B, ARHGAP11A, ASXL3, ATP2C2, AXIN2, BANF1, BRPF1, BRSK2, CACNB4, CASP9, CAV1, CAV2, CCN4, CD47, CDC20, DBF4B, FCN3, FIBP, FZD4, FZD7, GOSR2, GPR101, H3C3, KIF3B, KLF7, KLHL22, MAGI2, NOL3, ODAD1, PCGF2, PICALM, PLA2G7, RNASE7, RSPO3, SEMA5A, SHCBP1L, TGFBI, TLK1, VAMP3, VDAC1, VRK1, ZSCAN9

Column: mmc5.xlsx-h_all_v2022_1_Hs_symbols-Unnamed_1573
Genes (41): ARHGAP24, ARHGAP44, BAP1, CAV2, CCNL2, CD83, CHURC1, COG1, CYBC1, EFTUD2, FASTKD3, FXR1, FZD8, H3C6, HAP1, HAVCR2, HDAC3, IFT20, KMT2D, NUAK1, OXSR1, PREPL, RGP1, RHBDD1, RUNX1, RUNX2, SAP30, SCRT2, SNAP29, TEX101, TGFBR1, TRIM51, TTI2, UNC5A, USP7, VEGFA, VRK2, ZBTB16, ZC3H11A, ZDHHC12, ZNF195

Column: mmc5.xlsx-h_all_v2022_1_Hs_symbols-Unnamed_1574
Genes (42): ADPGK, ALKBH1, BHLHE40, BRD3, CAD, CASP10, CAV3, CDC7, CLCA2, DSCC1, EPPK1, FBH1, FZD9, HTR3B, IL17RC, IQSEC1, JAM3, KDM7A, KLF4, KLF7, MCU, NDST3, NRP1, ODAD4, POM121, RFXANK, SEMA5A, SLC23A2, SLC25A14, SLC2A10, TELO2, TFEB, TGFBR2, TGFBRAP1, TMEM14B, TRIM14, TXNL1, VHL, VPS9D1, WARS1, ZNF202, ZNF205

Column: mmc5.xlsx-h_all_v2022_1_Hs_symbols-Unnamed_1575
Genes (43): AJUBA, ARHGEF2, ATP5IF1, CABLES2, CALR, CD63, CDC6, CGNL1, DDI2, EZR, FZD7, GINS1, H3C11, HIP1R, IFT20, LBHD1, MAP3K12, MUS81, OLFM2, OSBPL2, PIAS1, RAB36, SCRT1, SLC23A1, SLC23A2, SLC25A31, STC2, SYNGAP1, SYT7, TAS1R3, TGFBR3, TNFSF11, TP63, TPTE2, TRIM52, TSC22D1, UBE4A, UCK1, ULBP3, VKORC1, WEE1, YEATS4, ZNF205

Column: mmc5.xlsx-h_all_v2022_1_Hs_symbols-Unnamed_1576
Genes (43): AJUBA, CASP3, CAV1, CD47, CD84, CDC20, CDC42, CDK5R1, CHRDL1, DNAL1, ELOVL6, EPM2AIP1, FAM110B, FBXO11, FBXO44, FGF19, FZD9, HAVCR2, HMGA2, ITGA8, KCNK16, KLF7, LRP8, MUL1, NOS1AP, NREP, PLVAP, POM121L2, PYGO2, RAB33A, RAB33B, RUNX3, SEH1L, SMG7, SPAG9, ST8SIA2, TGM1, TRPV1, USO1, VPS25, WDR77, WRN, ZNF208

Column: mmc5.xlsx-h_all_v2022_1_Hs_symbols-Unnamed_1577
Genes (43): ACVR2A, AGBL4, AKR1C3, ALDH1A2, ALX1, ARHGAP19, ARTN, BMF, CALCA, CBFB, CDH1, DAP3, DCTPP1, DEK, DPF1, ESYT3, H2AC6, H3C8, HYAL3, IKBKG, KHSRP, KIF14, LHX3, MAGI2, PARP9, PEX16, PRDM6, PTDSS2, RECK, RIN1, SLC12A6, SOCS2, STC2, TADA2B, TECPR2, TEX101, TGM2, TJAP1, TMEM63A, UNC119, VRK1, XRCC2, ZNF213

Column: mmc5.xlsx-h_all_v2022_1_Hs_symbols-Unnamed_1578
Genes (42): ABCB11, ACTN4, BMP15, BTG2, CDC25A, CFLAR, COX5A, DGKD, DUOXA1, ECRG4, FAAP100, GADD45GIP1, H2AC4, H3C12, HSFY1, IER3, IKBKG, KCNE2, KCNK16, KIF18A, OR1E2, PPM1D, RAB9A, RUNX2, SEC24C, SESN2, SGPP1, SYTL3, TBC1D4, TBX18, TCAF1, TEKT1, TGM3, TIPE2, TNIP2, TP63, TRIP4, UQCC3, VRK2, WASHC5, XRCC3, ZNF214

Column: mmc5.xlsx-h_all_v2022_1_Hs_symbols-Unnamed_1579
Genes (41): ABCB11, ALDH5A1, ARHGEF7, CHAF1B, DDX39B, DGKD, DPF3, ELL3, GCC2, GRHPR, H3C10, HDAC3, IL33, MCPH1, MTSS2, NCOA1, OPALIN, PARP9, PAX8, PIEZO1, PUM3, RAB2B, RAB33B, RPS6KL1, SGSM2, SHANK3, SLC38A1, STPG1, SYT15, SYTL4, SYVN1, TELO2, THBS3, TM9SF2, TNFSF11, TRIM24, TSPAN10, USP14, WAS, XRCC5, ZNF215

Column: mmc5.xlsx-h_all_v2022_1_Hs_symbols-Unnamed_1580
Genes (41): ACTR8, AP5Z1, APLN, CAMK4, CD63, CD99L2, CDC25B, CDC6, CLTCL1, CUL4B, CXCR4, EPPK1, FA2H, H3C2, HEPH, HESX1, IKBKG, IRS2, IRX6, KLF7, LAMTOR3, NFS1, NOG, OTOF, PLA2G6, RCC1L, RHBDF2, SLC25A46, SLIT2, SYTL5, TCHH, TM2D1, TRIM45, TRIM5, TRPT1, USP8, VNN1, WFS1, YBX3, YES1, ZNF217

Column: mmc5.xlsx-h_all_v2022_1_Hs_symbols-Unnamed_1581
Genes (41): ACSBG2, ARHGAP44, CBFA2T2, CDC25C, CLINT1, COG1, COPS3, CRIPT, CUL4A, FZD5, GDPD3, H4C1, IFITM1, INHBE, IRX3, ITGB1BP1, JAM3, KAT2B, LATS1, LHX2, MCU, MTMR2, NLRX1, NSD2, PLA2G10, RASSF5, RECQL5, RUNX1, SGSM2, SLC25A11, SLC4A4, SOCS1, SPHK1, SV2A, TAF15, TET1, THRA, USP9X, ZAP70, ZCCHC3, ZNF223

Column: mmc5.xlsx-h_all_v2022_1_Hs_symbols-Unnamed_1582
Genes (43): ACTN3, ATP2C2, CD33, CD9, CDC20, CRIPTO, CUL3, EPC1, FERMT3, GSDMD, H2BC12, H4C4, HYAL2, IRS2, ITM2C, LIPG, MVP, MYOCD, NELFE, NEURL1, NKD1, NR1I2, OBSCN, P2RX6, PIGS, RIMS2, RIOK1, RNF112, RUNX1T1, SCG2, SEC16A, SMC1A, SOX7, SQSTM1, SYDE1, TCF20, TDRD3, THRB, THTPA, TIMM29, WDR54, WNT1, ZNF224

Column: mmc5.xlsx-h_all_v2022_1_Hs_symbols-Unnamed_1583
Genes (41): ACVR2B, ADIPOQ, ARMC5, CACNA1B, CAPN3, CASP3, CBL, COLEC11, CPNE1, CSRNP2, CUL2, DGAT1, DTNBP1, FGF19, H4C6, HOMER3, HSD17B8, KLF10, LYRM7, MAGT1, MFN2, NME5, OXSR1, PDE8B, PER3, PLXNA4, RABGAP1L, ROPN1L, RUBCN, SLC22A13, SNRNP40, SP6, ST6GALNAC5, TCOF1, TEC, TRIM5, TSPYL5, WNT5A, ZNF225, ZPR1, ZXDC

Column: mmc5.xlsx-h_all_v2022_1_Hs_symbols-Unnamed_1584
Genes (42): ANKRD27, BECN1, CCNC, CD27, CD3E, CUL1, DIXDC1, GGCT, H4C12, HMGN5, HS6ST1, IQSEC1, ITCH, KIRREL2, MAP3K12, MIXL1, MMRN2, NAA10, NAE1, NREP, ORMDL1, PER2, PICK1, PLA2G7, RBM8A, ROPN1L, SLC23A2, STARD13, SYNGR1, TCP1, TF, TIAM1, TMEM14B, TNFSF14, TNFSF15, TP63, TRIM8, USP6NL, WDR82, WNT7A, ZCCHC3, ZNF226

Column: mmc5.xlsx-h_all_v2022_1_Hs_symbols-Unnamed_1585
Genes (42): AKAP6, APOL1, ARID1A, CAPN2, CBFA2T3, CD101, COX19, DDR1, FADD, FOXH1, H4C11, HYAL2, KIF14, LBH, LBX2, NEURL1, NEXN, NMT2, NUP153, ORMDL3, PDCL3, PIP5K1A, PRAM1, RAB11FIP3, RBX1, SKIC8, SLC10A7, SLC23A1, SLC52A2, TAF3, TAX1BP1, TEP1, TFAP2D, TFE3, TFEB, TIE1, TRIP4, TSPYL5, TTBK1, WNT7B, ZDHHC11, ZNF227

Column: mmc5.xlsx-h_all_v2022_1_Hs_symbols-Unnamed_1586
Genes (42): ACVRL1, ARHGAP25, BOC, BTRC, CABP1, CARS1, CARS2, CDC42, DAP3, DDX23, DIXDC1, DMAC1, EIF4EBP3, ELL, FCN3, FGF19, GLP2R, GPRASP1, H4C3, KRIT1, MAD1L1, MUC16, PAGR1, PHOX2B, PNPT1, QRFPR, SETD6, SGIP1, SLC6A5, SNX25, SOX14, SUPT3H, TERT, TFRC, TIMP1, TMEM109, TNFRSF11A, TNKS2, TRRAP, TSLP, WNT2B, ZNF112

Column: mmc5.xlsx-h_all_v2022_1_Hs_symbols-Unnamed_1587
Genes (42): ADIPOR2, AXIN2, CARD14, CD28, CD36, CD81, CDC25B, CDC73, CDCA7, DNAJA3, DOP1B, EIF2B5, ELOVL3, EMILIN2, FOSL1, GALP, GNG8, H2BC11, HASPIN, LGR5, MAP3K13, MAPKAPK5, MBD4, NKX2-1, RAMAC, RASL10B, RIPK1, RPL23, RUNX3, SLC12A6, SYAP1, SYT3, TFAM, TGFB1, TNIP3, TRIM24, TRIM56, TUBA1A, USP38, WNT9B, ZNF229, ZNRF3

Column: mmc5.xlsx-h_all_v2022_1_Hs_symbols-Unnamed_1588
Genes (41): ACSS3, ACTN3, AKR1C3, ARMC2, BAP1, BRIP1, CDK10, CER1, CHAC1, CHST2, CHST9, CUL5, DGKI, H4C8, IL18R1, KCNE2, MAPKAPK3, MBD2, MED25, NAA16, NCR1, SLC25A46, SLITRK6, SNPH, SPINK7, STK40, STX8, SYAP1, TFRC, TGFB2, THOC1, THOC5, TJP1, TNFSF10, TNFSF15, UQCC2, WNT3A, WRN, ZC3H12A, ZNF230, ZNF804A

Column: mmc5.xlsx-h_all_v2022_1_Hs_symbols-Unnamed_1589
Genes (40): AIFM1, AKAP5, ARHGEF2, BCL10, BYSL, CBFB, CBS, CCDC92, CCN4, CCS, CD80, CDC7, CDH1, COG3, DPF1, EIF2A, EMILIN2, ESX1, H4C2, HMBOX1, ITM2B, KMO, LHX4, LRRC8C, MAPKAP1, MED17, NR0B2, QRICH2, RAB7A, RNASEH2B, SIGLEC10, SLIT2, SYT12, TGFB3, THOC5, TLL2, USP32, XBP1, ZFYVE16, ZNF232

Column: mmc5.xlsx-h_all_v2022_1_Hs_symbols-Unnamed_1590
Genes (39): ACTG1, ADAM15, AKIRIN1, ALPK1, ATP23, CAD, CAV1, CD151, CD33, CD86, CDC42, CDC45, DCLK1, EFL1, H4C5, HDAC3, HTR3B, HVCN1, KBTBD6, LNX1, LONP1, MADD, MED27, MIEN1, NCOA3, PBX4, PIP5K1A, PNPT1, RAB29, SCARB2, SRPX, SYDE2, TGFBR3, TIA1, TNIP2, UCK1, XDH, ZNF236, ZNF628

Column: mmc5.xlsx-h_all_v2022_1_Hs_symbols-Unnamed_1591
Genes (39): ADAM9, ARID5B, CAV1, CCND2, CHRDL1, COA8, DDX50, FZD9, H4C13, HVCN1, ICE2, ITM2A, KCNE2, LGI1, MED7, MYOCD, NRIP1, NTN1, NUDT12, PGLYRP1, PLEKHF1, PRKRA, PROM1, RNF185, RPH3AL, SPSB2, SRD5A3, TASL, THAP7, THBS1, TIAL1, TM9SF4, TMOD1, TSSK1B, ULK1, URI1, XPA, ZNF30, ZXDA

Column: mmc5.xlsx-h_all_v2022_1_Hs_symbols-Unnamed_1592
Genes (39): ATG5, BAG6, C1QBP, CAMKV, CAPN3, CASP8AP2, CASQ1, CAV2, CLDN5, DRC9, EED, GFI1B, H4C7, KL, LDB1, LIMD1, MCHR2, OGT, PANK3, PARP9, PICK1, PIP5K1B, PMPCB, PRDM2, PRKRA, RHBDD1, RIPK2, RSAD2, SCUBE1, SETD7, SLC24A1, TAF1C, TBC1D5, TBL1XR1, THY1, TP53INP1, UMODL1, VAPA, XPC

Column: mmc5.xlsx-h_all_v2022_1_Hs_symbols-Unnamed_1593
Genes (38): AFG2B, ARID1A, ATRN, BTG2, C1QBP, CAV2, CDHR1, CHST3, CLEC3B, CNDP1, CREG1, DRC7, EFCAB7, FADD, H4C14, HAND2, INO80B, LIN28A, MTRFR, NDUFAF2, NEIL1, NHERF1, PER2, PIP4K2B, PSMF1, RIMS3, RNASET2, SESN2, SLC25A33, STXBP5L, TAF1B, THOC6, TLR3, TNFSF18, ULBP2, WNT3A, XRCC1, YEATS4

Column: mmc5.xlsx-h_all_v2022_1_Hs_symbols-Unnamed_1594
Genes (39): ADIPOQ, AKAP5, CABP1, CAV3, CCKBR, CD34, CD38, COL25A1, DDX54, DLG5, DOC2B, E2F8, FIBP, HMGA2, HMGN5, ING5, JAM3, LHX4, NOL3, OASL, PAX8, PLA2G6, PPCS, SLC25A31, SNX17, STK24, TLCD3B, TLR1, TMSB4X, TNF, TNFRSF11A, TNFSF11, TPGS1, TRIM24, TRRAP, ULBP1, USP30, XRCC2, ZNF551

Column: mmc5.xlsx-h_all_v2022_1_Hs_symbols-Unnamed_1595
Genes (39): ACTN2, ACVR1, AKAP6, ALX1, ATG10, ATPAF2, BCL2L14, CASR, CD36, CDCA3, DHX58, DOC2A, FATE1, FERMT3, KLHL22, LRRFIP2, MIEN1, NARS2, NCK2, NOG, NPEPPS, PICALM, PMPCB, RNF39, RUVBL1, SAP30, SCRN1, SOCS1, SQSTM1, TGIF2LX, TLR2, TNFRSF1A, TNFSF11, TNS1, TSSK6, XRCC3, ZFYVE9, ZNF655, ZNF750

Column: mmc5.xlsx-h_all_v2022_1_Hs_symbols-Unnamed_1596
Genes (39): AGBL4, AXIN1, BRMS1L, CASP2, CASQ2, CBL, COX7A2L, CSRP3, DDX39B, DDX54, DPF3, ECHDC3, ECRG4, GCM2, GIT2, H2AB3, HESX1, KIRREL3, KRIT1, LACRT, LGI1, NOX5, OASL, OBSCN, RBM4B, ROCK2, SCAMP1, SPTLC2, STX8, TGFBRAP1, TLR3, TNFSF18, TNNC1, TOP1, TP63, TRIM24, XRCC4, ZNF616, ZNF668

Column: mmc5.xlsx-h_all_v2022_1_Hs_symbols-Unnamed_1597
Genes (39): ACBD4, ACTN3, ACVRL1, AKR1C3, BIRC7, CARF, CD36, CFLAR, CHST10, CPLANE2, DTNBP1, EOMES, FOSL1, GRWD1, JPH4, JRK, NDEL1, NME5, NOL3, NTNG2, NUF2, PHLDB2, PROK1, RECK, RGP1, RPS6KA5, SMDT1, SOCS2, SPPL2A, TBPL1, TLR4, TMEM88, TNNI1, TOP2A, VAMP8, VPS4B, WDR77, XRCC5, ZNF468

Column: mmc5.xlsx-h_all_v2022_1_Hs_symbols-Unnamed_1598
Genes (39): ACTG1, ACVR1, AKNA, ATP13A3, BCL10, BECN1, CARD11, CDC73, CFLAR, CSRNP2, DLGAP2, DNAJC6, EEF1E1, FAM110A, FZD1, GOSR1, HDAC3, JAGN1, KIRREL2, KISS1R, LAMTOR3, MACROH2A1, METTL8, MYOM2, NCK2, NUMBL, OASL, RECQL5, RNFT2, SCARB2, SOCS3, TAF3, TMTC1, TNNI3, TP53, UGT2A3, YY1, ZNF160, ZNF426

Column: mmc5.xlsx-h_all_v2022_1_Hs_symbols-Unnamed_1599
Genes (39): AGMAT, AKR1C3, ANP32E, AOPEP, BAG4, BICDL1, CARS2, CASP3, CASR, CCNG1, CCNT1, CDK5R1, DLGAP1, DOT1L, FZD4, GAL3ST1, GPR174, HTRA3, KAT2B, KDM8, MARCO, MEGF10, MUL1, NDFIP1, NR1D1, OTULIN, PDE5A, PHOX2B, PLEKHM1, SERPING1, SLC25A2, TMEM120A, TNNT2, TPD52L2, TTC5, ULK1, VPS4B, YWHAE, ZSCAN5A

Column: mmc5.xlsx-h_all_v2022_1_Hs_symbols-Unnamed_1600
Genes (39): ACSS3, ADGRE3, APOL3, BAG3, BAIAP3, BCAR3, CBL, CDK5R1, CDT1, CRACR2A, CUL3, DDX21, DNER, EIF2A, ELMO1, FZD7, GDF3, HYAL2, KCTD10, LACRT, LAMTOR3, LITAF, LPXN, MACIR, MEGF10, NAA16, NHERF4, NR1I2, NUP85, POLR1C, PRSS12, RAB11B, RHNO1, TLR5, TP53, TPR, ZFP36, ZNF343, ZNF835

Column: mmc5.xlsx-h_all_v2022_1_Hs_symbols-Unnamed_1601
Genes (39): ACTR5, ADTRP, ALDH1A2, AP3D1, BECN1, CD9, CLOCK, CUL4A, EFL1, ELL, EPHX3, GAB2, GDF15, GFI1B, GPR65, GTPBP1, IMMP2L, JAGN1, LDB1, MARVELD1, NDNF, NDUFAF2, NOG, PLA2G6, PPP1R1B, PTTG1IP, RAB3D, SEMA5A, SOCS1, SOCS3, SYAP1, TNK1, TP73, TPT1, TSPAN6, ZBP1, ZNF576, ZNF799, ZNRF1

Column: mmc5.xlsx-h_all_v2022_1_Hs_symbols-Unnamed_1602
Genes (39): APBA3, ATG4C, ATRN, B3GNT5, BABAM2, C1QA, C2CD5, CFAP410, COLEC12, CUL3, CYP7B1, FATE1, GPR37L1, GPR50, GPRC5A, HIP1R, HSP90B1, IRX6, MAD1L1, MARCO, NANOG, NLRC5, NUDT18, ORAI1, PANK3, PDE5A, PER3, PLA2G10, SCAMP1, SEMA7A, SF3B5, SLC25A51, SNX3, SOX13, SYNJ1, TIPE2, TPM1, TRIM56, ZNF625

Column: mmc5.xlsx-h_all_v2022_1_Hs_symbols-Unnamed_1603
Genes (39): ADGRG1, AIMP1, AIMP2, AKAP6, ANKRD27, ATAD1, CARTPT, CASR, CCT3, DCAKD, DYNC2H1, FCRLA, FOXN1, GOSR1, GPR68, HYAL2, INO80B, IRX3, KAT6A, MAGI2, MAGT1, MLIP, MPND, MTG1, PER2, RELL1, SEC22B, SEH1L, SEMA5A, SLA2, SPHK1, TNF, TNKS, TPT1, TRPA1, URI1, USP26, WTAP, ZNF700

Column: mmc5.xlsx-h_all_v2022_1_Hs_symbols-Unnamed_1604
Genes (39): ABCG1, ARHGAP10, ATP6V0E1, C3, CAMK4, COQ8B, DHX40, DPF1, EIF2B4, FBXL20, GALR3, GBF1, IRS2, IRX1, JADE1, KGD4, KLF11, KLF4, MACROH2A1, PARD6B, PCGF2, PIAS2, POMK, RAB2B, RNF14, ROCK2, SEC24D, SETDB2, SLC10A7, SOX7, SPHK1, TMEM59, TNFAIP1, TRADD, TRIP6, TSPOAP1, UBE2M, ULK1, ZNF439

Column: mmc5.xlsx-h_all_v2022_1_Hs_symbols-Unnamed_1605
Genes (39): ADAM15, ADGRG7, ARL6, ATG4D, BCL2L12, BCL7B, BMF, C4BPA, CBL, CD36, CFHR5, EI24, EIF2B3, FCHSD2, GLYATL1, GRHL2, HMCN1, IL33, ISG15, KDM2B, KIF18A, KIRREL3, L2HGDH, MEX3B, NCOR1, NLRX1, NREP, PLEKHN1, RHOT2, SQSTM1, TNFAIP3, TRAF6, TRIM25, UBASH3B, URI1, VPS26A, VTCN1, ZNF486, ZNF557

Column: mmc5.xlsx-h_all_v2022_1_Hs_symbols-Unnamed_1606
Genes (38): ACTG2, ADAM9, ADGRG1, C1QB, CEP41, CSRNP3, CXCL14, DHDDS, DISP1, EIF2B2, FASTKD4, FBXL20, FEZ1, FN3KRP, GBF1, HASPIN, NCOA3, NOL3, NTNG2, ONECUT2, ORAI1, PPP1R9B, PRDM6, RNF112, RNF7, RPF2, RTL10, SPATC1L, TBC1D4, TBX18, TGIF2LY, TIMELESS, TRIM11, ULK1, VAMP8, ZMIZ2, ZNF622, ZXDC

Column: mmc5.xlsx-h_all_v2022_1_Hs_symbols-Unnamed_1607
Genes (38): ASH2L, BECN1, BHLHE41, CAMKK1, CLPB, COPS2, EIF2B5, ENTPD6, FOXH1, GDF15, GNA14, GOSR2, HAP1, LRRC8C, MFSD2A, MORF4L2, MRRF, NRIP1, PALB2, PARP9, PCBD2, RASSF4, RHOBTB1, RIPK1, RNF113A, S1PR2, SCD5, SLC43A1, SMC6, STPG1, TNFRSF14, TNFRSF1B, TRIM55, TRPS1, UBL7, USP14, ZNF503, ZNF606

Column: mmc5.xlsx-h_all_v2022_1_Hs_symbols-Unnamed_1608
Genes (38): ACVR2B, ASCC2, C1QC, CCDC8, CCNA2, CD38, CHAF1B, CREB3L1, DNAJA3, ELOVL7, F2RL3, FNIP1, FZD3, GAL3ST4, HAVCR2, IKBKE, KCNAB2, LDHAL6B, MAP3K12, MBD2, MIGA2, NR1D1, NR4A3, PEA15, PPP1R9B, RIOK1, RIPK2, SEC22B, SNAP91, STK24, TNFSF14, TRAF7, TRIM8, TRIP11, TSC1, USP45, ZBED2, ZNF479

Column: mmc5.xlsx-h_all_v2022_1_Hs_symbols-Unnamed_1609
Genes (38): AGBL4, B4GALT6, BAG4, BRIP1, BTBD10, BTG2, BTRC, C1R, CLOCK, CREB3L1, CTR9, DGKD, DGLUCY, ELMO3, ENC1, FADD, GOSR2, IGSF21, KLF4, LACRT, LRRK1, MARCO, MORF4L2, OGT, POMK, PTGES2, TFAP2D, TFEB, TIMELESS, TMEM126A, TNFSF10, TSC2, TSPOAP1, UNC93B1, USP10, USP11, WASHC5, ZNF697

Column: mmc5.xlsx-h_all_v2022_1_Hs_symbols-Unnamed_1610
Genes (37): AKIRIN1, B4GALT5, BBOX1, BCAR1, BCL10, BRSK2, CAPN2, CBS, CCND3, CTR9, CYP4F2, DEFB126, HMGN3, HYAL2, MED10, MFHAS1, MMP23B, MND1, MTMR4, NOL9, PANK2, PARP10, POFUT3, PREPL, RGN, RIOK3, RNF103, SLC43A1, SLTM, SOCS5, SV2A, TBX19, TP53, TSG101, VPS25, ZC3H12A, ZNF484

Column: mmc5.xlsx-h_all_v2022_1_Hs_symbols-Unnamed_1611
Genes (38): ADAM9, AKAP1, CCNE1, CDC42BPA, CNTNAP1, CST7, ENTPD4, FYRD1, HORMAD1, IQCB1, KIF20B, LATS1, MANF, MCU, MRC2, NAA15, NMI, NR1D1, NR4A3, OPALIN, PHOX2B, PPCS, RNF122, SHANK3, SLF1, SMC1A, SOCS5, TAF3, TBX18, TIMM50, TNFRSF11A, TP53BP1, TRADD, TSPY1, VAMP3, ZBED3, ZDHHC18, ZNF329

Column: mmc5.xlsx-h_all_v2022_1_Hs_symbols-Unnamed_1612
Genes (39): ADAMTS12, AKT1S1, ARID1A, ATOH8, C1S, CAAP1, CAMK1, CD40LG, COX19, CPZ, GDF3, IFT74, IL17RC, IL36R, KCNAB2, KDM4A, LATS1, LIMD1, MBD2, MGME1, MIXL1, MRI1, NARS2, PHF14, PHLDA2, PITPNM1, PTGES2, RAB6C, RIPK2, SAP30L, SGIP1, SGSM2, SNAP29, SNX4, TAOK2, TMEM259, TSN, USP7, ZNF251

Column: mmc5.xlsx-h_all_v2022_1_Hs_symbols-Unnamed_1613
Genes (39): AIFM1, AP5Z1, ATAD5, BAIAP3, BBS10, C2, CCNK, CD44, CEP290, CER1, CLDN12, CLOCK, CNOT9, COPS3, CREB3L1, FADD, H3-4, ITGA10, MARS2, MYLK2, NCK2, OTUB2, PDIA4, PLEKHN1, POLDIP3, PPM1D, PSMG3, RAPGEF2, RIPK1, RNF8, SEMA7A, SLIT2, TLR10, TSNAX, TST, UBE3C, UXS1, UXT, ZNF322

Column: mmc5.xlsx-h_all_v2022_1_Hs_symbols-Unnamed_1614
Genes (39): ACP4, ADTRP, ASRGL1, BANF1, C3, CARTPT, CBFA2T2, CLDN1, COQ10A, CRADD, DYRK3, H4C9, HROB, IER2, ITGA8, JADE1, KYNU, LHX2, LHX3, MTA1, NKD2, NOA1, PCBD2, PDCD5, PITPNM1, PRORP, RABGAP1L, RERG, RIOK3, SAMD1, SLC25A33, STON2, TBL1XR1, TRIM56, TST, TTLL7, TTN, ULK2, USP44

Column: mmc5.xlsx-h_all_v2022_1_Hs_symbols-Unnamed_1615
Genes (37): ABCC11, ACBD4, AQR, ARHGAP44, ATG12, ATRIP, BRSK1, BTAF1, CADPS2, CCND3, CD44, CD74, CPNE6, CYREN, DNAJC30, ELL3, FCN3, GTF3C4, IFITM1, LDB2, MINDY3, MOGAT2, NEURL1, NXF2B, POMGNT2, RAB36, RNF135, SAP30, SHARPIN, TNFRSF11A, TNFSF14, TRAF2, TRRAP, TSPY9, WDR75, ZNF682, ZNF768

Column: mmc5.xlsx-h_all_v2022_1_Hs_symbols-Unnamed_1616
Genes (38): ABCG1, ABRAXAS1, ACP4, ARHGEF39, AUNIP, CAMLG, CD3E, CDC45, CSRNP3, DCAF1, DNAJA3, DRC11, DYRK2, E2F8, EIF1AD, HGS, HKDC1, LGR5, MLIP, MYL10, NHERF1, NRP1, PIAS1, RNF14, SCIN, SEC16A, SEMA3E, TNFRSF10B, TNFSF12, TRAF3, TRIM45, TSPY3, TSPYL5, UMODL1, UQCC2, USP17L24, UTP15, ZNF502

Column: mmc5.xlsx-h_all_v2022_1_Hs_symbols-Unnamed_1617
Genes (38): ADAMTS20, ADIPOQ, ATOH8, CAV1, CD302, CDK5RAP3, COQ10B, DEGS1, EOMES, ESAM, FEZ1, HDAC9, ISX, KAT8, KMO, KYAT1, LONP1, MAP3K21, MYH14, NCOR1, NEURL1, NHERF1, NUP155, OVOL3, PYM1, SCIN, SEH1L, SLF1, SLX1B, TNFSF10, TRAF6, TRIM24, TUFM, WNT3A, ZDHHC16, ZNF419, ZNF439, ZNF830

Column: mmc5.xlsx-h_all_v2022_1_Hs_symbols-Unnamed_1618
Genes (37): ACSF2, ADAM9, ARHGAP25, ARID5B, C3AR1, CAMP, CAV1, CAV3, CD3E, CD84, CORO6, COX5A, EIF3CL, GCC2, GNPTG, H2AC13, IL18R1, ING5, MAFK, MLLT10, NABP2, NCOR2, NRXN1, NRXN3, RERGL, SEC24C, SETD1A, SLFN11, TBL1Y, TRPA1, TSLP, TSPY4, UQCC2, VMA22, ZC3H12A, ZNF251, ZNF765

Column: mmc5.xlsx-h_all_v2022_1_Hs_symbols-Unnamed_1619
Genes (39): ACVR1B, AJUBA, C4A, CASK, CAV2, CD3G, COA8, EPX, FGF18, FTO, GNA14, GOLGA5, H2AC15, HS2ST1, LACRT, LDB2, LGR5, MED28, NAA15, NLRC5, NLRP12, NRXN2, PDCD2L, PEAK1, PGAP4, PLAA, PPM1F, RIPK2, RUNX1, SLC22A14, TARS2, TBKBP1, TSPY8, TXN, VNN1, ZGPAT, ZNF536, ZNF750, ZNF845

Column: mmc5.xlsx-h_all_v2022_1_Hs_symbols-Unnamed_1620
Genes (38): ATP5IF1, C4B, CAV3, CDC42, CDY1, CHD6, CHMP7, FADD, FRMD5, GCC2, GFM2, H2AC16, HSD3B7, IQGAP1, KLRC4, KMT2B, MYADM, NCOA4, NRXN1, OTOF, PDE4DIP, PIAS1, PIP4K2C, PYM1, RGN, RIPOR2, RNF34, SOCS3, TMEM109, TP63, TRIM4, TTBK1, TUFT1, TYMS, ZBED3, ZNF592, ZNF668, ZW10

Column: mmc5.xlsx-h_all_v2022_1_Hs_symbols-Unnamed_1621
Genes (37): AFAP1L2, ARHGEF2, ARHGEF5, BAP1, BCL10, BRSK2, C4BPA, CBFA2T3, CD59, CDK10, CEP135, DCTPP1, DOP1B, FBXO11, FTMT, GRAP2, H2AC6, HDAC4, HS6ST1, IL33, IL33R, ITPKC, MRPL45, NRP1, RAD54L, SETD3, SLC25A46, SOAT2, SOCS5, TET1, TNFRSF11A, TNFSF11, TULP3, U2AF1, USP45, ZBED1, ZFHX4

Column: mmc5.xlsx-h_all_v2022_1_Hs_symbols-Unnamed_1622
Genes (37): ARHGEF2, ATP6V0D1, CAV1, CD63, CGB7, CUBN, DEDD, DNAJA3, ECRG4, EPC1, H2AC4, H2BC8, KLF7, LPIN2, MARF1, MED10, MLEC, NEK11, NIFK, PIK3R3, PKD2L1, PLPP1, PPP1R9B, RAB29, RP1L1, SARNP, SERPINA6, SFXN1, SLC25A23, SPG11, SYNGAP1, TNFRSF10B, TOX, TSC1, TWIST1, ZNF300, ZNF665

Column: mmc5.xlsx-h_all_v2022_1_Hs_symbols-Unnamed_1623
Genes (38): AURKB, C4BPB, CASK, CASP1, CASQ1, CFLAR, CHRDL1, CLDN1, DYRK3, EIF3F, FLAD1, GFM2, H2AC17, IFITM1, ING5, IPO13, JADE3, KYNU, LHX3, LRRFIP1, NTN1, OC90, PLPP2, PSRC1, RASSF2, SAFB2, SCEL, SDC3, SFXN5, SLC39A13, STC2, SYAP1, TBX18, TMUB2, TUBAL3, UBC, ZKSCAN3, ZNF408

Column: mmc5.xlsx-h_all_v2022_1_Hs_symbols-Unnamed_1624
Genes (37): ABCG2, CADPS, CARF, CCNB2, CD68, CHAC1, CLINT1, DGKZ, EIF3H, EIF4A3, ELL3, FAM53B, FCMR, GINS4, H2AC18, H2BC11, H2BC7, HDAC3, IL18R1, MAP4K4, MARVELD3, MTA2, NCK2, OGT, PIEZO1, PLPP3, PNPLA3, PRKRA, RAB11FIP4, SYTL4, TNKS2, TRIM41, TTC4, TXNRD1, UBA1, UBA5, USP2

Column: mmc5.xlsx-h_all_v2022_1_Hs_symbols-Unnamed_1625
Genes (37): ACSS1, AIM2, ATG13, C5, CARD11, CAV2, CBL, CD68, CDC42BPA, CDK5RAP3, CEP57, CREB3L1, CSRP3, DCAKD, DOT1L, FGF18, H2AC20, H2BC6, KCNK5, KSR1, LGALS12, MAML1, MAPKAP1, MTDH, NDUFAF2, NR0B2, PCDHGB4, PICK1, RAPGEF2, SLC25A16, TLE6, TNFSF8, TYMS, UBE2I, USP8, WASL, ZNF461

Column: mmc5.xlsx-h_all_v2022_1_Hs_symbols-Unnamed_1626
Genes (38): ABCB11, ATP8B4, C5AR1, CAPN13, CAV3, CD33, CDC23, CEP57, COASY, DEK, DYRK3, FOSL1, H2BC10, H2BC8, HAND2, IQGAP1, IST1, KBTBD8, KCNK5, LZTS2, NUP93, P2RX6, PLEKHO2, RGN, RNF144A, RUBCN, SEMA7A, SH3BP5, SIGLEC10, SLC28A2, SYDE1, TMEM88, UBB, UBE2L3, WHR1, ZBED3, ZNF552, ZNF585B

Column: mmc5.xlsx-h_all_v2022_1_Hs_symbols-Unnamed_1627
Genes (38): ACTL6A, ADAMTSL2, ADTRP, AIFM1, AKNA, ATAD5, BRSK1, CASQ2, DEFA1B, DERL1, DHX38, DLG5, EMC2, EPC1, H2BC13, H2BC4, HOMER3, KLHL6, MAPK8IP1, MRPL43, MSC, MTA1, NKD1, NRP1, NUMB, ONECUT2, PDHX, SERPINH1, SLC4A4, SPOCK2, STYXL2, UBE2N, UPK1B, USP6NL, UTF1, VNN1, ZBTB3, ZNF830

Column: mmc5.xlsx-h_all_v2022_1_Hs_symbols-Unnamed_1628
Genes (37): BAG6, C6, CFLAR, COQ8B, CPEB4, DLG5, ECE2, EDEM1, FBH1, GCM2, H2BC15, H2BC21, HDAC9, HOMER1, IRS2, KEAP1, L3MBTL4, MARCO, PBX4, PCGF5, PNMA1, RUNX2, SERPINB7, SLC19A3, SLC22A16, SLC25A27, SLC4A7, SLX4, SMDT1, SPCS2, SPHK1, SPIRE2, ST6GAL2, SUMO1, TRIM15, UGCG, ZNF669

Column: mmc5.xlsx-h_all_v2022_1_Hs_symbols-Unnamed_1629
Genes (37): ACAD10, BRME1, CBL, CCN4, CD74, CD81, CNOT9, CUL3, CUL4B, CUL7, DNAJC5, FGF23, H2BC14, HYAL2, LMO4, MAP4K3, MBTPS1, MYOT, NCK2, NEURL1, NOG, PANK2, PARP9, PGLYRP1, PGS1, PIGO, RNF40, RUNX1, SIGLEC6, SLC24A1, SQSTM1, TRAM2, TWIST1, UBTF, UMOD, ZNF212, ZNF764

Column: mmc5.xlsx-h_all_v2022_1_Hs_symbols-Unnamed_1630
Genes (38): ACTN3, ASXL3, BRCC3, CABS1, CASP4, CBFA2T2, CDK1, CHMP4C, COL14A1, CTSF, DHRS3, DOCK4, EIF4A3, FGF23, H2BC7, HDAC3, HOPX, HTR3B, KEAP1, LACRT, MAML2, NDUFAF2, OGT, PAGE4, PICK1, PLPP1, PPP1R15B, RASSF7, RIMS2, S1PR4, SCARB2, SPIRE2, TNFSF4, TUBA4B, UPK2, VAMP8, ZBTB22, ZNF671

Column: mmc5.xlsx-h_all_v2022_1_Hs_symbols-Unnamed_1631
Genes (38): AARSD1, ABCC3, ACVR2A, ADAM19, AKAP7, ARHGEF2, ARL14, CCR2, CD38, CPNE1, CRLF1, CUL4A, CUL7, DDX39B, DOCK7, DOT1L, FIZ1, FOSL1, H2BC6, HERPUD1, JAM3, KMT2D, KSR1, LAPTM4A, MAP1LC3A, MAP3K14, MFHAS1, MIDEAS, PMPCB, POFUT3, RNF40, TP63, UPK3A, VAMP4, VCP, ZEB2, ZNF276, ZNF672

Column: mmc5.xlsx-h_all_v2022_1_Hs_symbols-Unnamed_1632
Genes (37): ARHGAP32, B3GNT9, BAG5, CBFA2T3, CCNB1, CD34, CD74, CH25H, CRADD, CUL5, DEDD, EFCAB7, EZR, FANK1, HYAL3, INO80B, ITGB1BP1, KDM7A, MASTL, MCM8, NDUFAF2, NPL, PARD6B, PEA15, PIF1, RB1CC1, TESPA1, TFEB, TNFRSF25, TNFRSF4, UNK, USH2A, WHR1, XPR1, ZBTB47, ZEB2, ZNF613

Column: mmc5.xlsx-h_all_v2022_1_Hs_symbols-Unnamed_1633
Genes (38): AKAP5, ARRDC1, ATP5MF, BCL10, BIRC7, C2CD5, CDK1, CLRN1, CLSTN3, CUL3, DIXDC1, FXR1, H2BC9, HYAL2, ITCH, KIAA0319, LARGE1, MAP3K19, MPV17L2, MTDH, NANOG, NR1D1, OTULIN, PRR7, RAB11FIP3, RUNX3, SLC25A32, STK17B, TEAD2, TNFSF12, TNFSF14, TRIM49D2, UBASH3B, VIM, VNN1, ZC3H8, ZMYM5, ZNF235

Column: mmc5.xlsx-h_all_v2022_1_Hs_symbols-Unnamed_1634
Genes (37): ACAP1, AJUBA, AKR1C3, ATP5MK, BPIFB1, BTRC, CASP5, CCNT1, CUL2, DRC2, EIF4H, EPM2AIP1, FOXN1, GPRASP3, H2BC10, KAT6A, LRAT, LRRFIP1, MBTPS1, MRPL33, MYO19, PAGR1, PSMD6, RASSF2, SGPP1, SLC4A8, SPAG6, SPHK1, STK17A, TNFSF10, TOMM70, TTBK1, TXK, VAPB, VASP, YEATS4, ZNF561

Column: mmc5.xlsx-h_all_v2022_1_Hs_symbols-Unnamed_1635
Genes (37): ADAM23, ARHGAP11B, ATP5MJ, AURKB, CASP6, CD6, CDHR1, CHRD, CUL1, FXR1, GPR37L1, HELB, HKDC1, HMGA2, KIF2B, KLF4, MAGI2, MED24, MXD3, PARP10, PIK3R3, PSTPIP1, RIPOR1, RNF10, RPH3AL, SCRT2, SLC38A1, SNX4, SOX13, SQSTM1, TCAF1, TM9SF4, TYK2, VCL, WT1, ZNF594, ZNF696

Column: mmc5.xlsx-h_all_v2022_1_Hs_symbols-Unnamed_1636
Genes (37): ADAM21, ADAM9, ALX1, C7, CAV1, CD81, CD9, CDADC1, CHD9, CPNE1, DGKZ, FGD3, GDF15, H2BC4, H6PD, JADE1, KIF14, KIF20B, KLF4, LRSAM1, MFSD2A, MUL1, PARD6G, PDE5A, PLA2G6, RAB11B, RIPPLY1, SMARCA5, SNX3, TBC1D5, TEAD2, TOMM70, TOX4, VDAC1, XPO1, YEATS4, ZNF670

Column: mmc5.xlsx-h_all_v2022_1_Hs_symbols-Unnamed_1637
Genes (38): ACSBG2, ACTN4, ADAM20, AFAP1L2, ALPK1, BCL10, CD164, CD38, CDC5L, CLDN6, DGKE, GCM2, GPR37L1, H2BC17, HMGA2, IER2, IRS2, LHX2, MAFB, MAPKAPK2, MTDH, MYOM1, PARD6B, PLA2G10, PPP1R9B, PRDX6, RNASEH2B, RNF144A, RPUSD4, SLIT2, TBC1D4, TNFSF11, TRIM15, TYRO3, VDR, XRCC5, ZFYVE16, ZNF442

Column: mmc5.xlsx-h_all_v2022_1_Hs_symbols-Unnamed_1638
Genes (38): ACOD1, ACSF2, ACTN4, ADAM18, AMN, ATG13, BECN1, CDC6, CELSR1, CLDN1, DCPH1, DGKD, EMILIN2, GPR37L1, GRHL2, H2BC21, KBTBD6, LONP1, MBD2, MTA2, MTRF1, MYOCD, PLPP3, PTGES, RIPK1, S1PR2, SLC2A10, SMG7, SNX17, SPMIP6, SUPT3H, TNFRSF18, TSPOAP1, TUBB6, VEGFA, WDR1, YY1, ZDHHC12

Column: mmc5.xlsx-h_all_v2022_1_Hs_symbols-Unnamed_1639
Genes (38): ABCG1, ADAM15, ADAM9, APBA3, CASP8, CBLB, CD14, CLDN9, CUL7, DNAH17, DPF3, FEZ2, FOXP2, GLYR1, H3C1, IL18RAP, KLF11, KLHL21, LIMD1, MFHAS1, NDNF, NHERF1, NOG, NR1D2, POMGNT2, PPIL4, PSRC1, RAB29, SFXN3, SOCS6, TARS2, TM9SF4, TYROBP, USP15, VEGFC, YWHAE, ZBP1, ZNF556

Column: mmc5.xlsx-h_all_v2022_1_Hs_symbols-Unnamed_1640
Genes (37): ACVR2B, ADAM9, ADGRG1, ADIPOQ, BUD13, C8A, CAMK1, CAMK4, CCDC62, CDC20, CDC42, CLPTM1L, CSRNP3, CXCL14, FEZ1, FGF19, H3C4, HYI, IL36R, JPT2, KLF4, MSC, NEIL1, NLRC5, NOL3, NUBPL, RAB11A, RGP1, SERPINB7, TBC1D5, TMTC4, TTBK1, UNC5C, VIL1, WASF1, YWHAG, ZNF101
